Paper: PMC11059939
Source: Rummagene, which extracts columns of genes from supplementary tables. Genes are given as human symbols even where the study used another organism, and not in the table's order.

Column: TID-22-70-s1.pdf-7-ANKK1
Genes (6): ANKK1, ANKRD49, ATG16L1, ATG4A, ATP1A1, CASD1

Column: TID-22-70-s1.pdf-8-CASD1
Genes (8): CASD1, CDKN1C, CEBPB, CHRNA3, CHRNA4, CHRNA7, CHRNB2, CHRNB4

Column: TID-22-70-s1.pdf-10-CTSK
Genes (6): CTSK, CYB5B, CYP2A6, DBH, DRD1, DRD2

Column: TID-22-70-s1.pdf-11-DUT
Genes (6): DUT, EED, EPB41, ESYT1, FGFR2, FIS1

Column: TID-22-70-s1.pdf-12-FIS1
Genes (5): FIS1, FKBP5, FRAT2, FST, GALR1

Column: TID-22-70-s1.pdf-13-GPR107
Genes (9): GPR65, GPRC6A, HEATR1, HEXB, HMGB2, HTR2A, HYKK, ICAM1, IL10

Column: TID-22-70-s1.pdf-14-IL10
Genes (9): ITGB4, ITSN1, JUN, KARS1, KRT19, LEF1, LIPH, MAP3K5, MAST4

Column: TID-22-70-s1.pdf-16-MPI
Genes (8): MPI, NAB2, NAT1, NAT10, NR3C1, P2RY8, PAICS, PFKL

Column: TID-22-70-s1.pdf-18-PIK3CG
Genes (9): PIK3R1, PRDM1, PRL, PRR7, PTP4A1, RBBP7, RET, RPS13, S100B

Column: TID-22-70-s1.pdf-19-S100B
Genes (5): S100B, SACM1L, SLC18A2, SLC25A1, SLC6A2

Column: TID-22-70-s1.pdf-20-SLC6A2
Genes (5): SLC6A2, SLC6A3, SLC6A4, SMAD2, SMU1

Column: TID-22-70-s1.pdf-21-SMU1
Genes (6): SMU1, SPP1, SUPT16H, TFF2, TLR5, UMODL1
